Source: Rummagene, which extracts columns of genes from supplementary tables. Genes are given as human symbols even where the study used another organism, and not in the table's order.

Genes (184): TUT7 CHRNA5 RHBDL2 EIF2AK4 PPP2R3A VPS41 FKBP14 GJC1 ERAP2 BLOC1S6 ZNF587 POFUT1 SNAPC1 PRXL2A ZMAT3 TDP1 MXD3 EVI5 TMEM91 ATG16L2 ZNF486 ZNF93 INIP PDCD7 MCM8 CEP19 AKR1D1 MBD4 TMC6 TRIM74 AIRE ZNF69 IL10 TMEM191C PLA2G2D TCAF1 FCF1 SSTR2 PTP4A2 ZNF223 GOLGA6L22 KRT8 LEP SLCO3A1 ZNF669 COX19 ANKRD13D DAPP1 YRDC SLC44A4 TRAF3IP3 SLC16A5 LILRB1 CCDC125 PANK3 SPDYE5 EID2B DENR XTBD1 MSL3 ZNF682 SLC12A9 MINDY1 KLHL28 GDPD1 MTX1 CDAN1 SULT1A1 QRFPR PRRG4 PI3 ARPIN EHBP1L1 ADAM17 NARF TMEM267 B9D2 ZNF786 CSF2RA ZNF483 ATG10 C2orf69 N4BP2 NBEAL2 PIP4K2B NPIPB3 ZNF549 VPS9D1 GOLGA6L6 CTSB GABPB2 MAP1LC3A SHCBP1 PLEKHM3 PDLIM7 PGLYRP1 USP49 FKTN HSD17B7 CMKLR2 BLZF1 LRRFIP1 LLPH FAM153A CFAP74 SERF2 CFLAR MCMDC2 HAUS2 JHY C21orf58 KCNH6 HNRNPU LMOD3 COA8 PPA2 ABRAXAS1 PSMD12 RAD51 SLC45A4 PTGR2 PDE4C MBTD1 CATSPER2 GRIPAP1 XPNPEP3 METTL21A ABTB1 ICA1 SEMA3E NLRP8 IL17RD DTWD2 CCDC144A ZNF652 PNPT1 IL18 ZRANB1 PCDHB9 ANKRD30B DDX51 NUBPL OCIAD1 TNFSF14 FMC1 EXO5 ZNF577 ZNF75A ZNF557 TDRD1 NAIP CCBE1 ZNF430 PLIN5 NGRN GCLM LPAR2 ARL16 TBC1D32 DHX34 SLC35E1 ZNF14 RNF213 UBN1 XRCC2 CEACAM3 SPTLC1 TRIM13 CREB1 CYTH4 SLC4A5 ALPP CRCP FLOT2 RAX2 PGGHG TMEM17 SHROOM4 DMC1 DCLRE1C ZNF394 DPEP3 TNFSF15 FCAR
Column: Data_Sheet_3.xlsx-A-Symbol
Caption: Excel tables together with statistical information (Supplementary Tables 2–4 in Supplementary File 1 and **Supplementary Files 3**)  Click here for additional data file

Genes (114): GUCA2A SLC35G6 BANF2 IFT70A CD200 EP300 ZNF14 OR11A1 SMU1 ANGPTL4 BPIFA1 PURG DPM2 HPCAL1 ELOA HS6ST3 CCDC51 WDR27 GNPNAT1 USP48 TSPAN1 RFX5 OR9A4 DIS3L2 ARMC6 P2RX2 SUV39H2 RNASE10 WDTC1 PRDM9 HRH1 PKP2 CPT1A LYPD3 SOX4 STPG3 FAM86B1 KMT5C LIG3 KRABD3 MEX3A HDAC6 CAMK2A SIPA1L3 UBAC1 GCAT FRRS1 SLC25A45 XAGE1B OR5K4 ZNF100 DUSP15 ZC3H18 NCDN NCEH1 ZNF557 ATXN10 ZNRF4 GJC2 FGF18 SKI XPNPEP2 ATF5 ZBTB7A GNA14 PHF19 PTK6 ARPC2 VWA3A SLC30A3 MED1 ARSD ATP5F1E CBFA2T3 SLC43A3 ADRA2A DMRTB1 COX6B1 CPM MED22 FSTL4 MSI2 DDR1 OR52B6 GPA33 NRK FOXM1 FOXD4 ZNF280C CHRNA2 SLC16A13 RIPK4 CTSE NECAP2 CHRNB3 S100PBP FOXJ2 TTC23 TMEM217 MAGED4B FGF23 C8orf48 RNF128 ADGRL2 TRIM73 JAGN1 AVPR2 SUSD5 HOXB3 TMEM233 CMBL KCNG4 NOXO1 IKZF2
Column: Data_Sheet_3.xlsx-B-Symbol
Caption: Excel tables together with statistical information (Supplementary Tables 2–4 in Supplementary File 1 and **Supplementary Files 3**)  Click here for additional data file

Genes (249): SVBP ANKRD9 CCDC15 SLC25A39 MAF1 CNPPD1 TUBB2A CDKN2D CDC34 WDR89 TENT5C FKBP8 ARTN HMBS NINJ2 HBE1 R3HDM4 NRSN2 DENND6B RETREG2 SMIM1 MKRN1 FXR2 TRPA1 ASCC2 BPGM KRT1 ATOSB SESN3 ISCA1 CBX3 ST6GALNAC4 KCNJ10 ATXN1L HBQ1 TRIM58 SLC1A5 DMTN TGM2 EIF1AY NR1D1 MAGEL2 RAB3IL1 SMIM24 SLC4A1 RNASEH2C ALDOA FECH WASF2 TMEM158 NPL SERF2 FOXO4 CCNT2 KRT3 MBNL3 ADRA2C SPRYD3 ODAD4 AHSP CAMP HDGF HBZ CLK2 YIPF6 PNPLA2 DPYSL5 GLRX5 NPRL3 IRX1 GYPC EIF2AK1 SLC66A2 FAM117A POLR1D DNAJA4 CHD8 ADORA1 YBX3 SLC38A5 AP2A1 HIPK2 MAP2K3 BAG6 DPM2 WDR45 ALAS2 PRR5 POLL TESC SNCA ELOF1 AKAP7 ATP6V0C ELAVL3 HBG1 MIMS2 DCAF12 TSPAN5 SOX12 SYPL1 SLC25A37 BCL2L1 KLF1 DCAF6 OLFM4 IGFBP1 ADIPOR1 PPP2R5B HOXC10 EPB41 SLC22A31 CAMK1D DNA2 SPICE1 TPRA1 GPR146 NME2 CASTOR1 E2F2 TNS1 UBXN6 PINK1 SIAH2 SLC48A1 CADM2 HPS1 MKNK2 HBG2 TMOD1 RAP1GAP STRADB PHOSPHO1 RNPC3 ZBTB44 PITHD1 SEMA6B AGO2 RPIA RTF1 GDF1 TMCC2 TBX6 DEFA1 PKNOX1 SHARPIN AKAP19 AP2M1 MOSPD3 G6PC1 XK RNF213 RANBP10 GUCD1 NFE2 IRF3 KEL DNAJB2 CEACAM8 PRDX5 CHPT1 NOL10 TMEM86B MPP1 SEC14L1 CTSB EPPK1 SH3GLB2 IGF2BP2 TANGO2 BSG BABAM1 HIVEP3 PSMF1 OAZ2 SLC6A8 UBE2F FLCN KLC3 LGALS3 CMTM3 RUNDC3A RAD23A MEGF10 SMOX SRRD RPS6KA1 BLVRB ACTRT1 NRGN GATA1 NME4 SACK1F OR2W3 PLEK2 GYPE UBB SLC7A5 CARM1 TYW1 MSI2 RNF11 RIOK3 FBXO7 GRINA FAXDC2 BNIP3L TMEM210 PNPLA6 ESPN EPB42 TNIP1 OSBP2 TRIM10 ELANE ACKR1 RAB2B FCGR3A FIS1 ROPN1 MXI1 TPGS2 TNRC6C MARCHF2 ZNF653 RBM38 NFIX CAMK1G FCRL2 YY1AP1 HBD FHL2 MARCHF8 PHLDB1 IFIT1B PDZK1IP1 CA1 YOD1 TBC1D10B SELENBP1 MUC6 FOXO3 RNF123 BBOF1 RNF10 VWCE GMPR HAGH UBE2O
Column: Data_Sheet_3.xlsx-C-Symbol
Caption: Excel tables together with statistical information (Supplementary Tables 2–4 in Supplementary File 1 and **Supplementary Files 3**)  Click here for additional data file

Genes (153): RPS7 PICK1 ZNF773 FBH1 SFMBT2 PDCD4 ARLN PNKP REXO1 ZFAND2B ZNF75A VHL ARID4B HGS UBXN2A MED16 PRKDC ZNF763 TAGLN TMEM79 PRKD2 RAX2 ZNF626 MYO3B IL11RA NDUFAF7 RHBDD2 ZNF524 MSH3 LONP2 HYKK SHFL PRKCZ TP53I13 ZNF320 IGFLR1 PIGX FUBP3 SKIC2 ZNF860 SPC24 CHMP1A RHOT2 WHR1 CCM2 PRR14 PPIAL4G PNPLA6 GALNT3 STAR MRPL57 GGA1 PLXNA4 NEK8 TRMT1 TRABD C8orf44-SGK3 PRMT2 GOLGA6L22 NBPF20 RBM3 GSDMD ANXA11 FOXP1 SPDYE1 DCAF11 UBA7 PPM1K KLHL8 RPS6KB2 IL4R VPS18 ACCS ATG12 LRSAM1 ZSWIM1 PATE2 ZNF526 IQCN SLC5A8 GSDMB TOP3A SPG7 HSCB ARHGAP26 SP110 RASSF6 OTUD5 PIAS4 ZC3H3 TIPE1 BRI3BP THBS3 D2HGDH CDK5RAP3 PPP6R2 HEXD KCNK6 KIAA0408 TPM3 LILRB3 BIRC3 ALDH8A1 SIPA1 CDK11B RFX4 CFAP119 TMEM156 MBOAT2 GPX8 CAPS ETS1 RABAC1 ANKRD44 MYO1E NLRP12 PTOV1 DCLRE1C WASHC1 NUCKS1 ZNF160 NCLN DOP1B SMG1 ZBED8L TMEM175 MAPK8IP3 DNAJC9 COASY GOLGA6L7 ERGIC1 CES2 EXD3 KIFC2 STK36 PARP10 BMP8B LRCH4 NBPF15 UPP1 SPN ENKD1 SNAPC4 KCNT1 SMIM14 INF2 RINL CNNM3 PPM1B SYNJ2BP ZBTB48 PDE7A FARSB
Column: Data_Sheet_3.xlsx-D-Symbol
Caption: Excel tables together with statistical information (Supplementary Tables 2–4 in Supplementary File 1 and **Supplementary Files 3**)  Click here for additional data file

Genes (441): ZNF296 GPATCH3 NSMF RANBP3 RASSF7 PRPF31 FAM3A PTPN7 YAF2 MRPS18A CDC37 RNF121 ACACB CHCHD5 FLAD1 IFI27L2 CCNF TREX1 RCE1 SP140 ERAL1 KIF22 NUDT18 SPNS3 TBCD ILF3 ACOT7 MRPL14 SLC52A2 CXXC1 LHPP BCL7C FCSK NISCH ALG3 ARHGDIA TAF6L OSBPL7 PIGU MED22 TAPBP XYLT2 ADRM1 KLHL22 MRPL11 METTL26 BOLA2 PTPA NDUFB10 ADISSP DOK2 DCTN2 RSPH10B COG2 CLPP HAX1 DMAP1 PSMC3 LONP1 NAA38 SF3B5 MRPL27 HADHA PPP2R1A PYGB SDF2L1 NDUFB11 SAMM50 APEH THOP1 MRPL37 EMD RRBP1 SELENOW TMEM219 NPB C6orf47 TIMM22 NDUFS7 ST6GALNAC6 NSDHL FASTKD4 DNASE1L2 ZNF212 SMPD1 CTDNEP1 LCMT1 MC1R STK25 BLCAP PARL NELFB TRPV2 EEF1D TRIR GCDH DCAKD NAP1L4 IPO13 NUDC NTHL1 PEMT DDX27 VPS16 SCAMP3 B4GALT7 FXYD5 LTBP4 POLR3C INTS1 TMEM134 PAF1 ATP13A1 RAD54L2 CUL9 BCAP31 P2RY11 NAGLU IMP4 SLC39A3 TMEM205 DNAJC17 RBM42 PUF60 MVB12A MAD2L2 TMC6 PIN1 BRAT1 DPP7 ATOX1 NEIL2 FIBP UBTF ERCC6L2 HSPB1 IL18BP CARD9 SCRIB TBC1D13 TSPAN18 WDR74 CCDC12 MYO1G NMT1 PMPCA ZRSR2 ELP6 ZNF428 PIEZO1 ROMO1 SETD1A EXOC4 MRPS2 HEATR6 DDRGK1 UBQLN4 HAUS7 TYSND1 WDR4 PAOX FASTK CD200R1 TPTEP2-CSNK1E SERPINB6 SBF1 POMGNT1 CEP131 DDX56 PPP6R3 MAN1B1 FBXL15 EIF6 NAALADL1 SIGIRR USP5 POLR3A ZNF688 ZSCAN2 BRMS1 SNRPA MCRIP1 TTLL12 SLC2A8 CCDC28B FAHD2A SLC75A1 FAAP100 PDRG1 CBX6 B3GALT4 PI16 SLC35C1 ARL6IP4 PCBP4 XAB2 LFNG COMMD1 ZNF581 TNPO2 CHLSN BST2 RRP7A DBT NUDT16L1 ATG101 ATP5MF ZBTB20 COMTD1 RETREG3 IKBKE RPP25L CPSF1 LAMTOR2 RNPEPL1 NUMA1 BORCS6 NDUFA10 SIVA1 ERCC1 DCTN5 SELENON ZNF593 TRAPPC9 ZNF358 RAB11FIP3 TMEM208 NUDCD3 VAMP8 ASB1 XRCC6 ITPA NDUFS8 PTGES2 DHPS CSK ARFGAP2 ARFGAP1 TRAPPC1 GCHFR EML3 GANAB HCFC1R1 OXLD1 CHD4 SIL1 EXOC7 CES2 APRT MCM7 TEX264 FAHD2B ZBTB45 CDK10 NMRAL1 RHOC SSRP1 RRP8 GMPPA BATF TMUB1 R3HCC1 GNL1 H1-10 TMED3 DHRS4 METTL16 WDR18 DHX37 PKN1 DRAP1 SLC33A2 EIF3B URGCP REX1BD MRPL38 ACD B3GAT3 RANGAP1 RITA1 UBL4A SELENOM TACO1 FAAP20 GSTM1 VAT1 PMVK HARS1 MZB1 PTPRA PCSK7 SEC24C MBD3 C19orf25 TMEM160 YIF1B TMEM115 DRG2 DAXX SUPT5H CLCN7 NT5C ZAP70 MRPL41 PRKCSH DCAF8 PIH1D1 ZCWPW1 CD2BP2 VPS51 CRELD2 GATD1 KRTCAP2 PRPF19 TNFRSF4 PCYT2 INTS5 KLHDC4 PAFAH1B3 SLC25A11 RPS19BP1 DDX19A SLC35H1 MTA2 FAM50A MGMT PKD1 TCEA2 ZBTB42 TMEM141 ETFB ATP5ME SPAG7 ACSS1 TMEM256 CDK5RAP2 MVD CHMP6 ARL2 FBXW4 MYG1 NUDT22 GTF3C5 NAA10 SGF29 FAM234A SEC61A1 APOBEC3D KHSRP AP1M1 EPHB6 URM1 VARS2 CCDC85B TRMT61A VPS13C ERI3 APOBEC3C UBE2L3 DENND4C SF3A2 EIF2B4 MRPS11 CALR EMC6 FAM174C COX14 YIF1A BRD9 GPS1 PEX16 DCTN1 NDUFA11 SUMF2 UROS NICOL1 PAXX ZNF845 MRPS12 SDHAF1 RBM10 PFKL ATP5F1D COMMD4 NDUFS3 SNRNP25 WDR46 L3MBTL2 CALB2 SPOUT1 ZNF444 MRPL2 TRAPPC2L VIPR1 ZNF672 SWI5 TSPAN17 NME3 NUDT14 CBX5 GRWD1 TRAPPC6A ABHD14B SARS2 SRM ZBTB3 TAB1 SAC3D1 JMJD8 GAMT SNX17 AIP DUSP23 CTSF RALY MCRS1 EDF1 DGCR6L NENF ZNF589 MRPL55 POLRMT MRPS18B ANTKMT CIAO1 SEPTIN1 AARSD1 HNRNPUL2 SDHAF2 DPM3 AURKAIP1 GIT1 SPATA20 ILRUN SFXN4 HACL2 NUDT2 RASAL3 PEX6 HDHD3 WDR83OS
Column: Data_Sheet_3.xlsx-E-Symbol
Caption: Excel tables together with statistical information (Supplementary Tables 2–4 in Supplementary File 1 and **Supplementary Files 3**)  Click here for additional data file

Genes (124): MRPL51 HDHD2 TXLNA JMJD8 METTL13 ZNF511 HSPA4 UQCRQ NFX1 PTCD1 ZNF622 NOP56 GLG1 HIRIP3 KRABD3 RNF126 CPSF4 AFG3L2 ADCK2 NDUFB9 CRY2 CCDC167 ZNF142 TYW3 KLHDC3 MRPL11 IL21R URGCP SORBS3 FAM162A C19orf53 PTBP1 CCDC106 FKBP4 APTX SRRT ILKAP STOML2 RARS1 GOLGA3 NOL6 ZC3HC1 PPP1R13B HMGXB3 IDH3B MAP2K5 RBM14 LARP4 FXYD5 CERK MRPL15 MIEF1 KDM1A TCEAL8 ATF4 BLMH ATG14 MRPS7 COA3 MRM3 CENPX AEN RPP21 SNRNP200 ABHD10 DDT CCNB1IP1 RP9 B3GALT6 MT1F LAS1L PARL HDHD5 SHPK CHMP4A DDA1 BTBD2 TRIAP1 AKR7A2 DCTPP1 TOMM22 MTRFR NHP2 CCT3 CIB1 TATDN2 SPECC1L POM121C RSAD1 GMDS TTC39C TDP1 RRP36 SS18 SUV39H1 UBAC2 WDR5 CNOT11 NR2C2AP EIF5B VOPP1 SYNGAP1 PARP3 MAT2A UBXN1 DIABLO UBE2G2 HSPA5 LRRC26 CCNQ TSPAN31 TOMM34 ZDHHC16 SURF6 MRPS26 DNAJC15 SERGEF MRGBP RNF113A ECHS1 REXO4 POM121 C8orf33 MRPL17
Column: Data_Sheet_3.xlsx-G-Symbol
Caption: Excel tables together with statistical information (Supplementary Tables 2–4 in Supplementary File 1 and **Supplementary Files 3**)  Click here for additional data file

Genes (203): EBP CD247 SYTL2 DSTN MYBL1 TKTL1 NHERF1 IFFO2 LSS SMAD7 ANXA6 C19orf12 P2RY8 FGFBP2 FYN CLDND2 CTSW ZNF365 GALNT11 PPP1R16B ADRB2 KIR2DL4 APOBEC3H TSEN54 TTC38 KIR2DL3 MANF GNPTAB KLRF1 SOX13 IL12RB1 FCRL6 ABCB1 PYHIN1 ITGB7 GSTP1 MRPL10 CCDC102A NLRC3 RHOC FASLG CHN2 KANSL3 CMKLR1 TGFBR3 KIF21A C12orf75 ARHGEF3 LAIR2 KLRD1 SYT11 RASSF1 TBC1D31 GZMH CARD11 RFTN1 CD99 SNRPB KIR3DL1 NCALD ARK2C KLRC2 RAPGEF1 LAG3 SUN2 ID2 CEP78 CHST12 PLAAT4 COMMD7 HIVEP3 TBCB PDZD4 DIAPH1 NKG7 HENMT1 RALGDS ATP2B4 NDUFB2 RUNX3 JOSD1 CD244 LAX1 AKR1C3 MXD4 COL6A2 AK4 APOBEC3G GPN1 KIAA1671 ABI3 CCL5 DGKQ PDGFRB SPON2 ACSL5 PCNT TMEM181 EIF5A2 GFI1 YPEL1 ARL4C ADGRG1 SLC25A42 FEZ1 KIR2DL1 PRF1 CD81 TIGIT SH2D2A ZNF831 HCST PTPN4 ASCL2 GPR68 PLAAT3 HDDC2 PLEKHF1 RTP5 IGFBP3 MVB12B CD160 ELOVL6 HOPX ERBB2 TMEM109 EVA1C SBK1 GZMM IL2RB DDIT4 CCL4L2 FYCO1 FCRLB SGSM1 ADGRG5 NMUR1 JAKMIP2 ITGAL YES1 PAFAH2 TOGARAM2 PPP2R2B MATK MACF1 TPST2 PFKP SLAMF6 SLC25A4 RMDN3 SLAMF7 PRR5L CD8A ZNF683 GNLY CD8B TTC16 CXCR6 RTL6 BTN3A2 MCOLN2 PRSS23 YARS1 OSBPL5 ABHD17C PDGFD IFNG BRD2 AHNAK KLRG1 MYOM2 CD320 MXRA7 AUTS2 NUAK1 EOMES SETBP1 F2R GZMB FCRL3 AVPI1 CXCR3 AGAP1 CST7 RAB11FIP5 LYAR GZMA CAMK2N1 CX3CR1 MFSD6 UCP2 IL10RA CCL4 S1PR5 IL32 CLIC3 ENPP5 DNAJC8 CCDC92 PTGDR PRDM1 NPC1 ARPC5L
Column: Data_Sheet_3.xlsx-H-Symbol
Caption: Excel tables together with statistical information (Supplementary Tables 2–4 in Supplementary File 1 and **Supplementary Files 3**)  Click here for additional data file

Genes (230): DDX24 CRTC3 CD79B CCDC25 OXNAD1 PUS1 CXCR5 BTLA RPS15 UXT NOP53 BEX4 RPL18 CHCHD10 DDX50 RPL5 MAP3K4 RPS29 MLLT6 HCFC1 TRAF5 ANXA2R SF3A3 EEIG1 PPIH HABP4 SHISAL2A GAR1 NIPAL3 TSHZ2 ECHDC2 FCGBP ESYT1 VEGFB CYB561A3 EIF3D TTC4 GEMIN4 SRPRB LSM4 RPS23 DEXI RGCC C1QBP CLYBL TRAF3IP3 SLC7A6 ZNF337 ZFP90 SEPTIN6 AP3M2 RPL13 NME1 GTPBP6 OCIAD2 PAICS GTPBP3 TLE5 PAQR8 GIMAP5 BACH2 TOMM7 SIRPG GGA2 CDC25B JADE2 HLA-DOB TRABD2A CACNA1I TCEAL4 PRKCA NXT1 MRPS33 GIMAP7 NDUFS5 RNF144A RPL18A ICOS ABLIM1 NOP58 TRMT112 CD79A EBNA1BP2 NAT10 RPS18 CORO1B NBDY IGLL1 ZNHIT3 CD7 GTF3A KLHL3 GCN1 POLR1C SRP68 FOXO1 LIME1 SPTBN1 CD27 URGCP-MRPS24 BEX2 SH3YL1 UBASH3A MRPL45 GRPEL2 TRIB2 GRAP CD6 BUD23 VPREB3 THEM6 PLCG1 MRPS21 RPL14 PEBP1 PKIA ITPR3 FCRLA STYX LY9 MAGED1 POLR2H EPHA1 NPIPB11 XRCC6 SNRPD2 RPS9 INPP4B RUSF1 CD40LG ZNF90 LOC102724023 BIN1 HLA-DOA RPL27 NSG1 BMS1 POLR1E RPL39 TOMM40 IFFO1 DARS1 FOXK1 EPHX2 RPL8 DYRK2 CUTA DCTPP1 SAE1 CD96 FCER2 SHMT2 ITM2C FHIT FASN PLSCR3 ATP6V0E2 IMPDH2 ECI2 SNURF EMG1 PCED1B ERP29 POGLUT1 RPS3A RPL22 SLC41A3 SERPINA10 RPS17 TRRAP EZR MFNG ADPRM GIMAP1 STMN3 RPUSD2 PGRMC2 AARS1 NUP88 MGAT5 HIP1R LTB WDR54 RPS15A SNU13 ZNF544 CD3D RPL27A LDLRAP1 RPL23 EDF1 LRRN3 SKAP1 NHP2 WDR6 H4C3 ICAM2 PLEKHB1 NR3C2 ADARB1 SLC25A6 RWDD1 RALA FLNB HNRNPDL PHB2 UTP4 RPUSD4 CD3E EVL DPH5 LYRM7 LSM2 CSE1L TMEM204 RETREG1 ZNF395 RPL23A BCAS4 CD5 CNPY2 CCT7 RING1 CCR7 C12orf57 ARL10 TCEAL3 LTA LCK ID3
Column: Data_Sheet_3.xlsx-I-Symbol
Caption: Excel tables together with statistical information (Supplementary Tables 2–4 in Supplementary File 1 and **Supplementary Files 3**)  Click here for additional data file

Genes (203): KHDRBS1 RBL2 IL7R MATR3 NAA20 RPL30 PSIP1 KLRB1 HNRNPD EIF2S3 DOCK10 TMEM209 MPHOSPH10 HNRNPA0 EPRS1 MRPL3 HSPH1 CLDND1 TMED2 TMEM243 P2RY10 SLC38A1 DIMT1 TESPA1 CLEC2D NUCLEOLIN PDHB PTGER2 PRKCH AAK1 CD8A ILF3 JCHAIN SRSF2 CCT8 TRAT1 SP4 NIFK GZMK CD44 FAM107B CLNS1A ZNHIT6 M6PR TNFAIP8 SIN3A ASF1A SLFN5 UBE2N PLEKHA1 RPL15 SH2D1A PRPS1 JAK1 ATP1A1 CKAP5 TRAM1 SMC3 THAP12 CNOT7 EIF2A TMED10 ST6GAL1 DDX18 AKAP11 LNPEP ZMAT3 SRSF8 API5 MTO1 EIF4B ARID5B DCK PYURF SNRNP40 GLO1 CCDC88C CXCR4 DDX47 CMPK1 CCND2 SINHCAF ESYT2 PPIL3 ATP8B2 GIMAP2 MRPS35 PRKCQ RPL22 METAP2 ARL6IP1 BCL11B TPT1 DERL1 PPHLN1 CBLB HNRNPR TMEM230 PDS5A KDM2B HMGN4 ATP5F1A TOP2B BMI1 URI1 RORA NSA2 ENOPH1 S1PR1 CD2 SDAD1 BUB3 PPIAL4A CDC14A ZMYND11 YWHAQ DNMT1 CALM1 TXK IARS2 TOMM20 HMGN1 SPCS1 DHX15 SUMO3 PUM1 NONO HSP90AA1 GLUD1 CD52 PNRC2 IL6ST PPIA CD69 HLA-DQA1 HSPA8 ABLIM1 CCSER2 SNRPN PLAC8 ATM GIMAP6 ZNF22 ARL2BP UHMK1 EIF3M ITK SUMO2 RCN2 XBP1 LBH NUP160 ZZZ3 HSPA9 DYRK2 HSPD1 NUCKS1 SYPL1 SEC31A SSR2 METAP1 THEMIS ETS1 EEF1A1 BEX4 TRIM4 RPL12 NAP1L1 CLINT1 EIF4A2 TMEM123 HSP90B1 FYN HNRNPA2B1 EFCAB14 LANCL1 CD47 TSHZ1 STAT4 ZRANB2 CYFIP2 LEPROTL1 CRYZ GIMAP7 TSPAN13 GPR183 NCBP2 OCIAD1 ADD3 SSB MYC NUDT21 ABCE1 DDX21 TC2N EBAG9 THUMPD1 DENND11 IARS1 PPA1 HEATR5B OSTC WBP11
Column: Data_Sheet_3.xlsx-J-Symbol
Caption: Excel tables together with statistical information (Supplementary Tables 2–4 in Supplementary File 1 and **Supplementary Files 3**)  Click here for additional data file

Genes (280): PABIR2 SNIP1 USP38 CCZ1B ANKRD13C ARID1A ESCO1 UBE2K KLHL12 PKD2 IKZF5 RAB3GAP2 ZMYM2 AFF4 TCFL5 TNPO1 TXNL1 MED30 PHF11 TMEM60 DMTF1 BORCS7 H2AZ1 MYNN HSD17B12 SECISBP2L FBXW11 DNAJB14 SLC30A9 REV1 SDHD MICU2 HDIP1 DENND4C NXT2 ANAPC13 RTCA GOLGA7 CKAP2 RAB11FIP2 SPG11 FBXW7 COPS2 CEP44 AP5M1 ARID2 ZNF518B GMFB SACM1L METTL25 VPS37A FBXO28 PTS LACTB2 N4BP2L1 ZCCHC9 FBXO11 FAM149B1 SUMO2 PRKCB IMPA1 ANKRD17 CIPC STAM ALG6 SLC38A9 FSAF1 WDR44 TXNDC9 DIPK2A UBLCP1 VBP1 RANBP6 CSPP1 GGNBP2 ANKRD10 GSAP MIDEAS ANKRA2 NREP GTF2H1 OTUD6B RSU1 YTHDC1 MOB4 MINDY3 ZBTB11 TAF4 NCK2 LTN1 LYSET FNDC3A PHACTR2 SNX16 DDX46 TIAL1 UBA6 SEPTIN7 MAP3K1 SKP1 MED23 KANSL1 UBXN4 C11orf58 MIB1 DNAJC10 WDR11 UGP2 RAB6A CNOT8 SMG1 ETFRF1 SENP7 FAM76B ANKRD12 KLHL24 ZNF654 RECK WRNIP1 ARFGEF1 NCOA6 RPS6KC1 XPR1 SREK1 SON ATP6V1G1 ITGAV DMXL1 TMED7 TUT4 PPCS YY1 KHDC4 DENND6A DEGS1 RRAGB LYSMD2 GPBP1 OMA1 GPN3 UBQLN2 TIPARP CYTIP THAP1 SDHAF3 DNAAF2 LNX2 NRIP1 RAD23B ECHDC1 NAA50 TRAPPC11 PAXBP1 ACVR1 FAM13B DLD STAG1 BRWD1 TM2D1 RBM7 CHURC1 BPNT2 RAB22A NOAZFP PAQR3 ZNF518A VAMP4 KIF16B CIAO2A CD2AP RBM18 QTRT2 SOCS4 TM2D3 PIGA VPS54 ETNK1 JMY RIF1 OXR1 FNIP2 GGPS1 ZNF12 DAAM1 PRDM1 MAP3K7 CHMP2B RBM22 HNRNPLL ZNF684 EIF4E TSC1 CEP135 MMADHC AZIN1 BTAF1 NETO2 RAP1B ZNF679 GBP3 SLC39A10 DPM1 THUMPD1 TFAM CDKN1B UFM1 YIPF5 SPIN4 SLC25A13 NHLRC3 STX2 SCYL3 ABCB10 MANEA TPK1 MED28 SLBP GTF2F2 KLHL9 SEC24B TFG BAG5 C21orf91 SLC38A2 TTC33 PIK3C2A XRN1 INTS6 SLC35B3 EPS15 SC5D ZNF83 TWSG1 VWA8 ANXA4 C6orf120 CBR4 BET1 CD164 RWDD4 LYRM2 PLCB1 ABHD17B SEC24A ATOSA RNF138 RSRC2 UBR5 TRAPPC10 MON2 KYAT3 RCHY1 PPP2CB INIP CDK13 TCERG1 SMC4 VPS26A CHORDC1 RDX KIFBP TBPL1 ATP11C ACTR3 FAM133B SUB1 HAT1 AMY1A PDP1 GOLGA5 INSIG2 SLC35A3 ZBTB21 LMBRD2 CCDC88A KLHL20 UPF2 CEP192 CSTF2T USP48
Column: Data_Sheet_3.xlsx-K-Symbol
Caption: Excel tables together with statistical information (Supplementary Tables 2–4 in Supplementary File 1 and **Supplementary Files 3**)  Click here for additional data file

Genes (149): ADAR ITPRIPL2 XAF1 RNF213 BATF2 DDX60 CHMP5 SMCO4 IRF7 ANKRD22 MYD88 CALHM6 LGALS9 ANKFY1 CYSLTR1 MX2 TRIM22 SP110 OAS2 FBXO6 IFI44 IFIT5 CMPK2 EIF2AK2 SPATS2L FCN1 IFI44L IFI27 DUSP5 ISG15 PARP9 C1QB SCIMP SCO2 ASGR2 NAGK CASP1 IFITM2 DTX3L HERC5 PLSCR1 UBE2L6 DDX60L IFIT3 ZBP1 HERC6 PSAP HMOX1 CNIH4 SAMD9 OAS1 TOR1B JUP CLIC1 CST3 LHFPL2 ADAP2 STAT2 ACOT9 STAT1 TRIM21 C3AR1 PIK3AP1 OASL TRIM38 MYOF SLC7A7 IFITM3 EPSTI1 AIM2 TTYH3 IFI35 LAP3 WARS1 NPC2 TAP1 TNFSF10 HELZ2 PSMB9 NLRP3 IFI6 TIMM10 GBP4 GPBAR1 ISG20 LAMP3 RTP4 MICB DHRS9 SHISA5 RRAS GLRX IFIT1 DHX58 TICAM2 IFI16 OTOF MT1A OAS3 DUSP3 TDRD7 SP100 PSTPIP2 CXCL10 PARP12 IFIT2 MX1 CTSL GBP2 RSAD2 RNASE2 HES4 CD14 SORT1 TENT5A BLVRA MTHFD2 PLXNB2 IDO1 CD86 SHTN1 RIN2 SF3B4 CSF1R SERPING1 CCR1 LY6E GBP1 CARD16 LACTB TRIM69 FGD2 CLEC12A TNFSF13B MS4A7 TAP2 SAMD9L RHBDF2 RIGI TLR7 EMILIN2 VAMP5 TYMP IL15 MAFB CD300C GRN ADA2 PARP14
Column: Data_Sheet_3.xlsx-L-Symbol
Caption: Excel tables together with statistical information (Supplementary Tables 2–4 in Supplementary File 1 and **Supplementary Files 3**)  Click here for additional data file

Genes (191): PPM1A CRLF3 BID YWHAG VNN2 MCL1 ROCK1 OSTF1 SNX3 COQ10B RNF19B SERINC3 EOLA1 MAT2B TOR1AIP1 ZC3H4 PEAK3 SRSF9 USP15 MBD2 LILRA5 TRIM23 TMEM59 KPNA4 CYP4F3 LEPROT LAMP2 SLC71A2 COPG1 TMX4 LBR EIF4E3 SPTLC1 POTEM PLXDC2 ELMO1 ZNF217 MBP DNAJB14 KCTD20 PABPN1 BTG2 ARL6IP6 FKBP1A DNAJA2 STAG2 HERPUD2 TSC22D3 HELZ BHLHE40 SHOC2 CREB1 PRKCB WDR1 EP300 HSPA1B FEM1C EOLA2 RSBN1L DVL3 ITGB3 CREBRF RFFL AP1G1 UBE2D3 AMD1 CTSZ CRTAP NUTF2 RPN1 SDCBP IL6R PGK1 RBPJ MARCHF7 PPP3R1 ING1 ARPC4-TTLL3 ZNF281 FOXN2 AFF1 ARGLU1 CHIC2 TRAPPC8 RRM2B RAB5C FBXO11 RAB27A BICRAL NAMPT FXR1 ZFX SUMF2 MEFV OGT TAGLN2 DYRK1A FGFR1OP2 ELOVL5 ZFP36L2 PPTC7 RAB8A BAX CUX1 PCMTD1 ARRB2 ADAM10 HNRNPK PRKAR1A KDM3B UBAP2L ST8SIA4 TENT2 CNPY3 ASAP1 GOLM2 TAOK1 TSC22D2 MAN2A1 MYADM TMBIM6 PIM2 HNRNPH1 SDE2 RAB8B VASP NFE2L2 DNAJB6 DCP2 CORO1C ARRDC3 PDE3B CRK SPG21 AMFR THBS1 DCUN1D1 APH1A STAT3 ACTB ZEB2 NUAK2 KIF5B PCBP2 KMT2E RAB5A SNAP23 CPEB2 CBX4 CEPT1 MTFMT IFI6 RHOQ MYH9 PRRC2C MT-ND6 TAGAP PIK3CG PNISR IRF2BPL SP1 PLXNC1 GNA13 ARHGAP30 TRIM5 MTMR12 CNST TAF15 SP3 PAK2 C6orf62 ZC3HAV1 PHF2 GNAQ NAP1L1 DDX3X HK2 CYBRD1 RBM25 IRF2 G3BP2 ALDOA ARID3A WIPF1 MORC3 CAPZA2 APP CCNY P4HA1 PAIP2 YWHAH
Column: Data_Sheet_3.xlsx-M-Symbol
Caption: Excel tables together with statistical information (Supplementary Tables 2–4 in Supplementary File 1 and **Supplementary Files 3**)  Click here for additional data file

Genes (147): TSPAN9 FHL2 ILK DNM3 CD9 PARVB FBLN1 BCL2L2 SYTL4 GNG11 GP1BA TUBA1C SLC24A3 MYLK PF4V1 MTURN PLOD2 SPARC ENDOD1 ARHGAP21 SNN SH3BGRL2 SPOCD1 RAB37 LOC102724334 EFHC2 CDC14B PRDX6 ACSBG1 LIMS1 MEIS1 CAVIN2 MAP3K7CL H3C10 NT5M MARCHF2 CTDSPL SLA2 CFAP161 RBPMS2 PPP1R14A SCGB1C1 CETP XPNPEP1 GRAP2 ZNF185 GNAZ H3C7 FRMD3 PGRMC1 CA2 CLEC1B CMTM5 SELP RAB27B RGS18 GP9 PDLIM1 PRUNE1 PTCRA ALOX12 F13A1 MAX HOMER2 TREML1 AGPAT1 GP1BB PROS1 AQP10 DAB2 SAMD14 CDKN1A CTSA MMD TUBA4A MYL9 C1orf198 MGLL HGD ABLIM3 SEPTIN4 CD151 LEPR BEX3 ESAM JAM3 GP6 TAL1 UBE2H ITGA2B FSTL1 C12orf76 TSC22D1 CXCL5 CABP5 NFIB ITGB5 TSPAN33 PDE5A BEND2 CTTN EGF LGALSL ACRBP MSANTD3 TNFSF4 CYB5R3 PTK2 TLN1 VCL CMIP ATP9A ANO6 PEAR1 FERMT3 SEC14L5 GNAS NCOA4 HEMGN WASF3 RHOBTB1 TUBB1 CALD1 STOM NT5C3A TPST2 ABCC4 MMRN1 H2BC21 RGS10 FHL1 ASAP2 OST4 KIFC3 CLCN3 NCKAP5 RUFY1 VWF BMP6 RDH11 GRK5 H1-0 PTGS1 NEXN CLDN5 GUCY1A1 ODC1
Column: Data_Sheet_3.xlsx-N-Symbol
Caption: Excel tables together with statistical information (Supplementary Tables 2–4 in Supplementary File 1 and **Supplementary Files 3**)  Click here for additional data file

Genes (284): WWC3 ZFP36L1 VPS37C MTMR10 STAT6 RBM23 ARHGEF40 UBAP1 CBL UBTD1 UVSSA OGFOD3 BICD2 KAZN SLCO4C1 RPS6KA5 HECW2 HSPA6 TUBA1A SLC37A3 OTUD7A FBRS TMEM45B VPS37B CPPED1 KATNBL1 CXCL1 NOP10 SLC36A1 KBTBD7 FGD3 CD300A INPP5A WIPI1 GNAI2 SLC15A4 ZNF641 RNASET2 POLB ABCC5 CSAD H2AC19 DUSP18 RFX1 CSTA SUPT4H1 MKNK2 EPHB4 MAK KIAA0040 KLHL21 TXNRD1 NPEPPS MXD3 ARSG TP53INP2 DENND10 TBC1D3 C3orf62 RNF141 MOSPD2 ST3GAL6 NFAM1 RBMS1 CAMKK2 GRAMD1A PSG9 MAEA GYPE CCR3 GPSM2 NSUN7 GPCPD1 HLX STXBP5 TRAPPC14 QTGAL FCHO2 CARD8 CRACDL KDM6B CYTH2 CAMK2G TBC1D24 VCPKMT E2F3 DNAAF11 FBXL20 NECAB2 PHF20L1 ZNFX1 SH2D3C MAP3K3 CAMK1D BTNL3 MAP2K4 KLF6 DDIT3 PIK3CD CHMP3 VAV1 ANXA11 TRIM8 SLCO3A1 MAP3K5 MTMR3 PDZD8 DEDD2 OSM CEACAM1 RFX2 INKA2 PKN2 PARP8 SYTL3 IVNS1ABP ARHGAP19 TRPC4AP IQSEC1 GMPR2 LPCAT3 IL1RN BTN2A1 CASP5 HCLS1 EIF4G3 TECPR2 LYRM1 TMUB2 ORM2 FHIP1B FYB1 SIGLEC10 SLC11A1 MLKL SELPLG LPCAT2 ADGRG3 MTF1 FKBP1A TRANK1 TP53INP1 CRK SPDYE2B FHIP2A EXOC6 BANP NMI HSPBAP1 RILPL1 MAN2A2 BTNL8 MLF2 ADCY4 RILPL2 NIN COPRS MEGF9 CYB5R4 KMT5B TMEM185B FCGR2B EPHB1 IFNAR2 AHCTF1 NR4A2 RNASEL ZFAND3 ETV6 WAS LRRFIP2 ZMYND15 STX2 RGS14 CALCOCO1 PIAS1 TMEM114 KATNIP MSRA FBXL13 EPOR PPP2R3A NDEL1 ECHDC3 TBC1D14 CHMP2A DAPK2 TFE3 MED31 HSF1 H4C8 RASGRP4 RHOB TIAM2 VAMP3 RERE RTF2 MAPK1 SPAG9 FRA10AC1 EPB41L5 BMX CIRSR YIPF1 ARID3B IDS OGFRL1 TSHZ3 IKBKG BLTP3B ABCG1 PADI2 NEDD9 ERF BEND7 IKBIP LOC400499 TRERF1 COP1 HAPSTR1 GABARAPL2 CPQ PLEKHG3 VDR SUCNR1 IGF1R FOSL2 IRAG2 DHRS12 CEP162 NT5C2 BID RIT1 TMCC3 RSRP1 SP110 PCTP ATXN1 NME8 DNAJB12 USP4 KIF27 RPGRIP1 LSMEM1 MAFF TSC22D3 MCL1 PGM5 PACSIN2 THEMIS2 PDK3 GRB2 SLC2A11 HK2 TP53I11 EVI2B PLCG2 WTAP NECTIN2 DNAJC5 ABHD4 CSNK1D TMEM164 CDK5R1 NHSL2 PPP2R5A RAB35 NDUFB6 OSBPL2 TLR6 TDP2 DOCK5 GPX3 LIN7A CELF2 ELL ITGAX VPS8 COL18A1 ZNF341 SOCS3 IRAG1 AGFG1 NCOA1
Column: Data_Sheet_3.xlsx-O-Symbol
Caption: Excel tables together with statistical information (Supplementary Tables 2–4 in Supplementary File 1 and **Supplementary Files 3**)  Click here for additional data file

Paper: PMC7931910
